Paper: PMC12774371
Gene lists read by software from the paper's tables and supplementary files (Rummagene). Names were converted to human gene symbols, whatever the organism studied; row order is not kept.

Column: pone.0340190.s001.pdf-15-Unnamed_0
Genes (6): ATP5PF F2 F3 F5 F7 F8
